Gene lists read by software from the paper's tables and supplementary files (Rummagene). Names were converted to human gene symbols, whatever the organism studied; row order is not kept.

Genes (1642): ZBTB16, AGXT, SLCO2A1, INSYN2A, PSMB9, FIBIN, PNPLA1, SLC12A1, CLDN1, AGTRAP, CAMKMT, TAFA3, ACSM1, SCG5, FMO2, LEPR, RNF19B, P2RY14, RUFY4, GPRIN3, CEBPB, RACGAP1, NPNT, LYSMD2, C2, RNF114, KLF5, WNT7B, TM4SF1, TLCD1, PLA2G4A, TRERF1, CRY1, HOXB5, GRK7, UAP1, CD7, CBS, EDNRA, CERS4, CASZ1, GCM1, F11R, SLC16A11, OSMR, ANO10, TOX2, DAXX, CFAP91, NUGGC, CFAP157, TCEA3, FOSL2, RNF144A, FREM3, IFI35, NPTX2, USP2, LGALS4, CLUH, IL31RA, APOBEC4, RHOBTB1, ROBO3, NAALADL2, SPP1, PXDN, IRF6, CHST11, MYH14, DTNA, COL24A1, ANKRD24, STOML1, CDH6, CDON, ZNF696, GPC1, PGD, GXYLT2, GCLC, FOS, DENND2A, MTA3, TAF3, CASP3, LAMP3, RNFT2, RGS22, FBXL22, FAS, MAD2L2, B3GLCT, NOL4L, RGS20, RAP1GAP, VANGL1, CD53, SLC22A13, ATXN3, DDIT4, MSH2, TCF7, HSPB8, BACE2, CD5L, PIM3, PSMA2, IL33, FEZ1, LIMCH1, FN1, FGR, MAT2B, SLC37A2, TAF4B, PYROXD2, GCNT1, STAC, ITGB8, KAZN, AKAP7, MEGF9, TFAP2C, STK33, UBC, ESR1, PDK4, CHRM2, ATAD1, CTSZ, FRRS1L, TRAF1, PLEKHH2, RGS1, SLC25A15, ATRNL1, SCARA3, KIF12, SCARF2, NEU1, MAST2, HAL, NUAK2, SP5, IL18BP, RIMS2, IGSF21, TNK1, EXT1, UTP18, STX1A, NTN1, NEDD4L, TMEM37, SLC28A3, LEAP2, ENPP1, ABHD2, PAK3, IFT56, PLCD1, HSPA6, SLC5A11, ZNF157, SOX17, PCSK5, MARVELD2, VCPIP1, ZNF618, SYNE2, PARP3, MYO1D, RALBP1, COL15A1, NHSL1, FLRT3, UBE2L6, RAB25, DDO, ADCY8, RBP1, DLGAP1, MYD88, FAM76A, NAMPT, RUBCN, BMP6, PAQR7, SLC47A1, LY6E, PRPS2, COPRS, SUFU, EID2, NR1D1, RTN2, TBC1D9, TRIM21, TJP2, NECTIN1, SERPINF1, RIMS1, AR, HES4, CHST14, DRC11, ATP13A4, PIWIL4, TRPV2, MFSD6, TNC, DHRS3, S100B, SH3GL3, BMP2, GLIS3, EFS, PTPDC1, NAV1, GAS7, GPC3, MSLN, RAB6B, CACNA1G, KDF1, NLRP1, TDO2, SLC27A6, LOXL1, RWDD2A, TLR5, ISG20, SPRY2, XRN2, HERC6, IL36R, PGK1, PRICKLE3, CIITA, SLAMF7, COL6A2, INHBA, UGGT2, TLCD5, VCAN, FAM110B, ACER1, CERKL, TMEM176B, AGTR2, FYN, GATM, FAM81B, TTYH3, HEXB, MMP12, ANXA10, ASTN2, ATP10A, PPP1R3G, METTL18, SAMD5, MFGE8, PEG10, RSAD2, PRTFDC1, LRATD2, MX2, IGSF10, DAPK1, COL28A1, GRK3, SCN4B, SNAPC1, RCN1, CRB3, CCNB3, AIFM1, TINAGL1, ROR1, SPATS2L, MMP17, SSUH2, PLEKHA7, ANK3, STARD5, AQP11, GALNT1, CXXC5, FAM167A, CPNE4, CIB1, KIF21B, SCARA5, KLF9, CDH1, CCDC136, SLC5A6, RAPGEFL1, PKP2, DAGLA, MPDZ, PTGS1, INPP5J, VNN1, FLNB, CLMP, COL21A1, MVD, TTF2, CALCOCO2, TRAM1L1, ISLR2, TMC4, PROM1, CRYL1, PREX2, ARHGEF16, ZNF467, SNAP25, CDH24, PPL, SYT11, GNG4, SAXO2, TAP2, SCIMP, PAPPA, C5, BCAS4, CMTM3, RNF34, CACNG4, TMEM106A, IL15, IL7R, MAP4K4, LRATD1, NUPR1, STUM, ADORA2B, TMEM116, SLC15A3, FGD6, TRIOBP, MYCBP2, CAP2, BMPR1B, LIN7A, FASN, VIPR2, FGD4, HOXA1, TTC29, RHOBTB2, SCN2B, SPTBN5, LAMB1, FGFR1, LRRC17, RASSF9, ADAMTS14, FBLN7, SLC44A5, PLB1, FAM111B, GDPGP1, MYH10, CDH16, PTPRR, GTF2E1, TGFA, TPRG1, ITGB6, VILL, AHSG, TMEM40, ARID5A, SHISA5, PRRX1, RNF39, JUN, BNC2, IL22RA1, PROKR2, FAM110A, RALGPS2, GINS3, TRIP10, TMEM52, TMEM98, WHRN, EZR, BPI, TTLL1, FOXP2, OGFR, STK17A, CCN6, UBA7, IFIT2, STXBP3, ST6GALNAC3, PLCD4, TAGAP, B3GALT1, WFDC1, PLCH1, DGKE, PROCR, SYNJ2, CACNA2D1, CPT1C, PSMB8, ADGRB1, AGXT2, OSGIN1, SLC12A3, LSR, SLC25A33, THBS2, GRN, POLD3, SGPP2, PKNOX2, AGR2, USP25, PDP1, EOGT, BICDL1, APOBEC1, RIPK3, KCTD1, FOLR1, PSTPIP1, ATP9A, AK5, SH3RF3, TNFAIP2, GDA, LIMK2, SLC52A3, DOCK5, DHX58, ZNF608, MMP1, ADAMTS3, BCHE, TUFT1, NIBAN2, SACK1G, SCNN1B, IQGAP2, NPR2, SLC7A2, DACT2, HERC5, B3GALNT1, AMACR, TTC7A, ABHD17C, IRS2, SDSL, RFC2, PPP2R2C, CLIC1, BCL2A1, IFIT3, SLC16A1, IER5, CDC50B, AQP8, PTTG1IP, SCIN, CTDSPL, KIF13B, MOCS1, PARP10, NHS, RAB29, SLC18A2, SIGLEC15, SLC9A2, NFIL3, ANKRD66, BATF2, HMOX2, SLC25A30, ANTXR1, LPGAT1, VAV1, ERLN, RASSF8, CORO2B, NRARP, PTPRZ1, ABCC3, GRHL2, RSBN1, RTN1, OLFM1, MTARC2, MASP1, BST2, PRRG3, CDH18, MRC2, PLXND1, KCP, LIPH, FBN2, KIAA1549L, ARK2C, PTGFRN, WARS1, BAIAP2, CLDN4, STK4, PRIMA1, PADI4, TNIP3, HTRA1, PSEN1, MEDAG, SPINT1, PVR, LRP10, SDS, GPR31, MNMIP1, SDC4, GADD45G, PLIN2, ISLR, MOBP, CHMP4C, BMX, DEUP1, MYH7B, S100G, SFXN1, FUT4, CILK1, ARHGAP17, SGK1, HOOK1, GPR143, MB21D2, DYSF, FOXO1, FADS6, CITED2, B4GALT1, PRKAR1B, KCTD17, FGF10, ZNF274, DPYSL4, EPHA1, SMOC2, DYRK3, MAGEE2, NDUFAF5, MYO5B, NYNRIN, COL16A1, IDO1, DHRS12, WDR49, DYDC2, KLHL14, RFX6, IL1R2, CASP8, HNF1A, ITGA11, FAM177B, HIF1A, DBN1, DZIP1, FKBP5, ACSS1, ABCG1, HS3ST1, EPDR1, EPHB1, TMEM132C, RAD18, MDGA1, LRRC38, DACT1, GALNT12, ALOX5, TMEM140, C2CD2, NCS1, GUSB, TCHH, ECI2, TEAD4, BHLHE41, S1PR2, HIGD1A, DIAPH2, MST1R, MERTK, CCDC82, KIF26B, ABCB10, NCAM1, TMEM212, MSMO1, IGF1, CMTR2, ITPRID2, CCDC80, DMXL2, MROH5, ELF1, CTNS, HSH2D, TIMD4, PIRT, COL3A1, DPYSL3, CD274, HAO1, EREG, FAM174B, DDX52, LMNTD1, SEC14L3, LY6H, EPHB3, METTL9, IL17RD, MRPL32, NABP1, EMILIN3, GRIK4, ARHGEF28, SMTN, INPP4A, TENT5B, GNAT1, BTC, ROBO1, TMEM100, LDLRAD3, ZC3HAV1, NKD1, ABCC5, EHD4, SSTR2, CNTNAP4, AQP9, CXADR, TGM2, FXYD4, PROB1, LRRC1, RCAN1, KHDRBS3, SLC26A1, IL27, OXTR, WWC1, TOGARAM2, LFNG, PALM3, SLC25A28, PAFAH2, APCDD1, NRXN1, NUDT7, TNFSF15, NSMF, SLC46A3, CHST15, CSRNP1, UNC13C, SUSD6, ZC3H12D, SLC38A2, RASSF1, NEFM, CSF2RB, SLC16A4, CSRP2, CCDC149, MESP2, IKBKE, LINGO1, CAB39L, PTX3, ZCCHC2, KRTCAP3, CELF2, FAIM2, TRAPPC10, THBS1, CHGA, PFKFB4, ZNF362, PEBP4, SLC27A4, LHFPL2, CRIM1, HSPA12A, MFHAS1, FBLN1, FABP3, CPNE5, ZNF423, SLC2A10, ENTREP1, OVOL2, PSMF1, TMCC3, ARID5B, CCNJL, CCN4, CRABP1, GLRX, FOXP4, PARD6B, PIEZO2, CERK, SETD7, BCL2L15, C1QTNF1, CDS1, MKI67, SLC68A1, GCHFR, ERAP1, DST, STYK1, PTPN22, EMILIN2, TNFSF13B, SAPCD2, PPM1D, STMN2, UCK2, PGBD5, SLC7A6, IGFBP7, CRIP3, PIR, STAT1, TIMP2, TSTD1, MMD, PIK3R2, ALOX12, ADAR, TMTC2, ZNF385D, ABCA3, NMNAT3, CAPG, CACNA1B, PARD6G, MYZAP, RFFL, SLITRK4, NDRG3, GHR, IL33R, IL20RA, CX3CR1, DNAH9, HAVCR2, ADA2, SMURF1, ATP12A, COL26A1, ERBB3, ROGDI, PRDM8, DISP1, GPR34, TUB, CPT1A, TMBIM1, CWF19L2, CIBAR2, SYK, MARVELD3, SLC27A2, INHBB, DHCR7, CMC2, IFI44L, FZD5, SPAG6, RARB, F3, BNC1, CD9, BLVRB, ST3GAL2, SKP2, MEGF10, NFAM1, IFI6, COQ7, CDC42EP2, FANCL, CREG2, TRIM26, RIMKLA, AMOTL2, EFNA3, DCHS1, LOXL4, RNF152, KCNC3, TMEM125, PRSS16, SEMA4B, SOWAHB, KCNQ3, FREM1, LRRC55, FUNDC1, GDPD2, GGT1, IGF2BP2, PLEKHA1, CACNG1, UNC93A, CCDC6, RGMA, ASL, ULK2, PGAM2, SAMD14, ZNF804B, EIF2AK2, OSBPL6, TRANK1, SDK1, KIF1B, RNF213, RBBP8NL, TSGA10IP, HECTD2, GPLD1, ADGRB2, TPK1, SNCAIP, FSCN1, CERS6, PAX8, AASS, PLA1A, UGCG, NPDC1, EVA1C, BUB1B, XAF1, NRXN3, PROX2, CGN, TFRC, CRISPLD1, NLN, GPT2, CLDN3, REXO2, MTCL3, KRT7, S100A11, DRP2, RGMB, HOPX, SMPX, DUSP14, AQP7, BRINP3, TBC1D32, PTDSS1, RBM43, HOMER3, GPRIN1, LIFR, MTUS2, BCAS3, BMP7, CHST2, TIFA, KIAA1217, PARP9, FGF9, SCPEP1, TMEM158, LYN, TTLL6, ARHGAP33, CDC40, JADE2, ELF4, KLF6, LMTK2, NLRC5, STOX2, ACOT8, EGFL6, IZUMO1, VANGL2, NFE2L3, PPFIBP2, CDSN, KLF4, ABI2, COL4A6, NECTIN2, SPDEF, IL16, SLC28A1, MAPK8IP1, PLCXD2, IGSF5, PTGER4, LGALS3BP, TTC22, AGRN, CACNA1A, ADAMTS7, SLITRK3, IHH, CEP89, HS3ST3A1, PTPRS, LAG3, ZC4H2, AXIN2, ALDH1A2, PML, SOAT1, PPP1R15A, IGSF1, IRF4, RORC, ITGA3, DMD, FAT2, EDN3, ARHGEF5, MS4A8, HMGCR, SEMA3D, SSC4D, TBC1D2, MEX3B, MSX2, PALD1, TGFBI, SERPINA11, ARMC12, MAL2, MAP1B, CTH, SRSF12, GALNT6, ZBTB3, RGS10, TOR3A, ANOS1, PPM1L, SSTR1, ALS2CL, TRIB3, ASGR2, TTR, GGCT, ARPC1B, AHDC1, PRR15, TYRO3, COBL, ACADS, HOOK2, NDRG1, CDCP1, PLD5, COL23A1, TMEM106C, UPB1, ACP3, TYK2, BEGAIN, FADS2, TMTC1, SLC5A9, SLC22A4, CROT, PIK3C2A, FAM107A, MX1, GAREM1, CPE, NIBAN1, XPR1, SFMBT2, HAND1, MYO1E, OC90, LRRC30, PI16, OCLN, CTSV, PER2, MAPK15, NGEF, TMEM200C, SLC66A1, PMEPA1, TC2N, CLDN2, SLC60A1, NMT2, MCL1, FHIP1A, CEBPD, SLC45A3, FAM81A, DCDC2, SLC25A38, SLC29A4, EFHB, LYPD5, MKRN2OS, MEP1B, SACK1A, PYGO1, THBS4, PLXNC1, CA4, PPIF, CBX6, EFNB2, CFLAR, SPTBN2, TMEM132B, TCIRG1, CDK1, CROCC2, GBX2, RSPO1, GDF6, MC4R, CSDC2, NLGN2, IRF1, CREM, HKDC1, ALPK2, GM2A, GAA, RUNDC1, CRMP1, CLYBL, SKP1, SLFN12, SEMA6A, COL1A1, MUC4, DHCR24, SLC9B2, UMAD1, SLC23A1, NPTXR, C1QTNF2, ATL3, CA3, TRPM6, SPON1, TNR, CELF4, IL6R, RAB24, GADD45B, CNTN4, NEK2, RNASEL, FOXQ1, KRT80, SPINK7, C1R, CCR7, ALDH18A1, GALNT15, NME9, SCUBE2, GPC6, IL2RA, MET, PBX3, ANXA2, ASGR1, FNDC4, SH3GL2, TNFAIP8, IVNS1ABP, LCORL, GPR18, PTPRJ, RAB3B, EPAS1, TRPM3, HNF1B, PARN, CNKSR1, GRIK1, MTF1, EPCAM, BCAT1, SLC44A4, SORL1, SCLY, TGFB1, KCNIP3, JDP2, SLC15A1, DPY19L1, FAM234B, IFNE, FAM227A, APLNR, MYCL, SAMD9, MBTPS1, STK17B, CMPK2, TRPV6, IP6K2, MRS2, COXFA4L2, ERBB2, OSM, PLAG1, PKDCC, POF1B, LDB2, ENPP4, DNASE1L3, MAMDC2, ZFHX4, RBM20, GHSR, RPH3AL, TCF15, ELAVL2, TIPARP, SLC30A2, NRXN2, DKK1, IGF2R, WDR86, LOX, SLC2A13, HDHD3, PIK3R3, MGST3, ZNF185, ARHGEF38, NT5DC2, ATP2B2, BSN, PP2D1, IL15RA, SEMA3G, KIF1A, SERTAD1, RIGI, NOSTRIN, BDH1, RCOR2, ZFP36, GRB7, LGI2, RET, GPR150, TDRD7, PLOD2, LTBP1, INSIG1, IGSF9, MEP1A, TSPAN1, DBX2, FSD1, IDH2, AMPH, SLFN11, SERTAD4, SEMA3F, HTR2B, GPATCH11, CXCR2, DUSP4, FLNC, FBXO40, ADGRA2, NPC1, RTP4, CLEC2L, SLC2A1, MANBA, HIP1R, SERHL2, TMEM252, PIP5K1B, SLC26A7, PATJ, LSP1, SEMA3A, CCL26, GANC, ZNF750, MTARC1, IL1RN, UBALD2, PRRG1, NALF1, MEI4, EFHC1, IGDCC4, EPSTI1, ANGPTL2, CD207, EXOC3L4, TFEC, SH2D3A, FRAT2, SLC13A4, GALNT17, SLC35C1, SDC1, PROM2, ST8SIA4, MPPED2, PECAM1, GFRA1, PAPSS2, EFHD1, ZFYVE27, CBLC, PCK2, SLC3A1, GABARAPL1, DENND2D, TNFSF10, SRRM3, CUX2, TRAFD1, NRG2, TREX1, B3GNT6, MMP24, PUM3, PNMT, TRIM25, SLC7A1, SACS, SH2D4A, SLC25A27, SLC14A1, TTC39B, KIAA2012, ADD2, CA6, NDRG4, IFI44, ST3GAL3, CDK2AP1, MYRF, SBK1, UBASH3B, SRPX, MAP2, SUSD4, RNF186, HACD4, FJX1, CST6, ARHGEF19, CEP295NL, ANO4, SC5D, CLEC4F, BDNF, XIAP, CXCR1, MAFB, PCK1, NEURL1B, ATP10D, CDH4, MLKL, SLC29A1, PPA1, DGKD, CTSC, MEX3A, PGR, MBTD1, DDAH1, FAM221A, EPHA4, CLIP4, GPX7, ISYNA1, SNAP91, EPB41, TRABD2B, SPOCK1, SLC35F4, PNPLA2, PLEKHG7, RASGRP2, P3H4, DCSTAMP, PODN, PLAC8, HCRTR1, ALDH4A1, CUX1, GFAP, CDYL2, COL5A2, LAD1, GJB2, USP43, WNT2, PLEKHG3, CASP7, EMID1, SULF2, PNPT1, RGS2, LBP, RICTOR, C5AR2, PROS1, OXSR1, TJP3, CFH, TRIM56, FRY, ASRGL1, LARS2, KCNK5, ATP6V0A2, FAM221B, BTBD16, TNFRSF18, SBDS, PSD4, CASR, RBKS, PMAIP1, IL6ST, GLI4, CDHR5, PDCD1LG2, SMARCA1, FAM178B, CDKL4, TSHZ3, KBTBD11, MTUS1, STRADB, AGTR1, DNAH1, TTL, PLD4, SLC36A2, ARSI, EHHADH, SQOR, SOX7, NLRX1, SLC35B4, RAB17, ECE2, CLIC5, RASEF, PGM5, SESN3, AHCYL2, RHBG, SYT2, DEGS1, BST1, KERA, SNAI2, NECTIN3, TULP1, ADAMTS9, NDE1, ABHD1, CADM1, ADGRV1, CCND3, NGFR, CHD5, MTCL2, ANGPTL8, ACP5, TPBGL, QPRT, TRPA1, CCNB1, COL12A1, ZBP1, FBXO33, ROR2, MORC3, CIDEA, DNM3, NTM, ADRA2B, PRR5L, ATP6V0D2, FRMD4A, GIPC2, PLN, ACVR1B, SBNO2, ELF3, IRF7, TRIL, BNIP3, KCNS2, DRC2, SEZ6L, HECW1, FAM13A, ILDR2, NPR3, UNC13B, SOCS6, SDC2, ABCA2, SLC26A3, GLRX5, GPCPD1, CLCA2, ITGA8, TGFB2, GINS2, ADAM22, FGF21, FITM2, ATG10, ADA, SH3KBP1, FSTL1, ADAMTS20, MAFF, MAFK, SLC24A4, CD22, CCKBR, SLC5A1, USP54, SLC22A23, GREB1, TSPAN33, EFNA1, SLC25A48, TRAM2, ARL4D, RBMX2, ADGB, TMEM205, ISG15, PARP14, ANGPTL4, EIF4EBP1, PRSS8, KCNE4, ARMCX4, RHBDL2, CCDC60, TACSTD2, CRIPTO, EMB, THEM4, IFIT5, ZBTB10, TSPAN13, TGIF2, RAB20, CHEK2, PAQR5, CCDC158, NAT16, CD79B, TMEM184A, SOBP, FAM171A1, COL11A1, FOXS1, MPZL3, NKAIN1, TNFRSF13C, CCL28, IRF3, RPS6KA3, BICDL2, CLDN7, RIPOR3, ZNRF2, SDK2, STMN1, KY, KCNQ4, GLT1D1, C1QTNF3, RNF128, CD109, IGDCC3, SFRP2, NFE2L2, RPP25, NT5C3A, ADRA2A, SERINC2, SLC2A12, ALAS1, MPZL1, VWA7, HEYL, PITPNM1, CYSTM1, INTS9, GPNMB, PLEKHG6, SORCS2, CRYAB, DAAM2, ZNFX1, CXCL10, MOXD1, ATP2C2, TCN1, ACMSD, GLT8D2, TMPRSS4, PLA2R1, TMEM26, FABP7, PRIMPOL, CHN2, LRRTM1, SLC35F3, PIK3R1, ZDHHC2, TCAIM, DIRAS3, DUSP1, KRT14, SLCO4C1, KLK4, HRC, CLN3, PIK3C2G, SHROOM3, BMPER, HOMER1, EPHX1, SLC40A1, DUSP2, RGS4, BFAR, SYNRG, GLUL, SGCE, GMPR, TENT5C, JAKMIP2, IFIH1, CCDC125, LURAP1L, ENPEP, CNP, FMN1, SLC39A2, FUCA2, PLLP, DRAM1, PHF11, PDE11A, RIMKLB, LUM, JPH4, PPP1R9A, NET1, QSOX1, TDRD9, LNPEP, SUSD1, WSCD2, PLAAT1, GRID2IP, ETS2, SPATA9, EZH2, APLN, MSI1, PISD, CCDC159, COL5A3, RNF175, PARP12, GCA, NRP1, ABLIM3, RASGEF1A, SLC4A4, PDP2, PLEKHA4, CMTM4, FAM161A, ATP8B4, CMTM7, FAABTP, IRF9, TMEM45B, FRMD1, PRRG4, TMEM213, CFAP221, MVP, PABPC1L, FOXA2
Column: 40104_2025_1318_MOESM2_ESM.xlsx-S30-Unnamed_2

Genes (1002): RCAN1, ANGPTL8, OSM, TDRD9, MTCL3, SCPEP1, ALPK2, RSBN1, CDHR5, CTDSPL, TRIP10, ELF1, HIF1A, FLNB, C2, MAT2B, PMAIP1, MYO1E, LNPEP, LAD1, ATP8B4, MERTK, PSMF1, PIR, ATL3, AKAP7, GRN, NPNT, LRATD2, RASEF, MNMIP1, DMD, NOSTRIN, SLC25A27, RGMB, MTUS2, PIM3, S100A11, XAF1, FHIP1A, LY6E, TAF4B, SFXN1, DENND2D, TMEM184A, BEGAIN, ITGB8, CXCL10, PIK3C2A, CXCR1, KERA, FAM234B, ALOX12, NLRX1, DUSP2, IFIT5, PNPT1, PPP1R15A, KLF9, IDO1, HSH2D, EHD4, MESP2, GADD45B, RALBP1, DDX52, TBC1D2, OCLN, CLDN4, CDSN, EREG, MANBA, ARHGEF16, CASP3, ZNRF2, SLC52A3, INHBA, FGF10, ACVR1B, SUSD6, PSMB8, ABHD1, GDA, PARP9, LSR, STK4, CIB1, TOX2, RIMKLA, TNFSF13B, GATM, ANK3, PPP1R3G, PPM1D, TRAPPC10, PRDM8, LOXL4, GGT1, GLUL, BICDL2, SEMA6A, CCL26, PGD, QSOX1, ACP5, SACK1A, INPP5J, IL1R2, TRIOBP, FZD5, ZBP1, GALNT12, BATF2, PTGS1, SLC15A3, ARHGEF5, RPP25, AHSG, TMBIM1, STARD5, EID2, SLC5A6, EIF4EBP1, FOS, MX2, ARMCX4, ABCC5, BMP6, IVNS1ABP, EPAS1, TFRC, FAM81A, GINS3, HOXB5, SLC7A1, LGI2, CHGA, CMPK2, GM2A, TJP3, CCNB3, NPTX2, FMN1, FOXS1, LYN, BMPR1B, ALS2CL, SCLY, ZNF608, CLEC4F, TRANK1, FADS6, PSMB9, STK17B, IRS2, IL18BP, HEXB, NDUFAF5, AMACR, LARS2, RTN1, GPRIN1, FOSL2, RPH3AL, TNFAIP2, ANGPTL4, PLB1, CXADR, PPP1R9A, PIWIL4, SPINT1, SLC25A30, IGF2BP2, PARP12, AGR2, SCIN, CDH16, MASP1, IFI35, TIPARP, MYZAP, IDH2, PER2, HMGCR, HDHD3, PRRG4, SHROOM3, FOXP2, EZR, VAV1, FUCA2, EXOC3L4, UBASH3B, OSGIN1, CSDC2, PRIMA1, SPTBN2, GPR150, C5AR2, PARN, MAFB, SLC18A2, FOXP4, SACK1G, HOOK2, DCSTAMP, SOCS6, BNIP3, FAM178B, SEMA3G, CRY1, PSMA2, CST6, NEFM, SLC7A2, GCHFR, ENPP1, ISG20, MARVELD2, TTC39B, RBM20, CLIP4, KLF5, SLC12A3, PNPLA1, WFDC1, THBS4, LGALS3BP, ATP9A, SH2D4A, ATP2B2, FRY, TM4SF1, UPB1, NAMPT, RIMS2, ERBB2, GLRX5, ECI2, SLC15A1, RAP1GAP, MPZL1, TRPV6, INSIG1, DRAM1, XIAP, HOPX, CA4, SLC22A13, PLA2G4A, B3GALNT1, DHCR24, PRIMPOL, TFEC, KRTCAP3, RASSF1, PDP2, SLC23A1, HKDC1, LBP, ARID5A, GCLC, HECW1, CXCR2, ATP2C2, MTARC1, RNF152, TNIP3, FAM221A, CRIM1, LRP10, NHS, KRT80, LSP1, SH3GL2, RIMKLB, GALNT15, SCNN1B, GPATCH11, EFNA3, COL28A1, CCDC125, TGM2, DIRAS3, AK5, CCND3, TMEM100, CWF19L2, BTC, ACSS1, IL6R, CCR7, SLC22A4, SERHL2, EHHADH, RAB3B, SPINK7, ALDH4A1, PTX3, SDS, SGK1, RNF186, PLEKHG3, ASGR2, IRF7, TIFA, LIPH, DEGS1, ANOS1, CD7, PROB1, LRRC30, CFLAR, TTC29, FAM174B, MCL1, CNKSR1, SBDS, FGF9, SLC26A7, TUFT1, IL15, NET1, KCNK5, FRMD4A, GDPGP1, MEDAG, HIP1R, CEBPB, ARMC12, TMEM205, TRAFD1, FGR, RBKS, SLC25A33, PITPNM1, CLIC1, NAALADL2, MC4R, RGMA, TCIRG1, POF1B, TRPM6, CROT, FOXA2, GRHL2, SH2D3A, GALNT6, STK17A, SLC35F4, MFGE8, ABCA3, ARL4D, LAG3, RNF39, PAPSS2, ELF4, CASP8, TCF15, GCM1, RGS2, ATP6V0A2, HAND1, C5, RPS6KA3, MFSD6, STOML1, GPT2, CLDN2, TNFSF15, VIPR2, RNASEL, PAFAH2, HAL, CCDC149, ACER1, RAB24, TNFSF10, DHCR7, SERTAD4, USP25, ERAP1, IRF6, SLC16A4, INHBB, KIF1B, HS3ST1, GJB2, GINS2, AIFM1, SLC5A9, CACNG4, PNPLA2, FKBP5, NIBAN1, ALAS1, RUFY4, SNAP91, RUBCN, GTF2E1, CAPG, TRIB3, SYNJ2, PARD6B, FAM76A, UBC, LIMK2, CLIC5, SOX17, TDRD7, TMEM106C, RAB29, MYO5B, PABPC1L, SLC9B2, RFC2, PARP14, SLC35F3, RBM43, EFNA1, CD22, VCPIP1, AASS, ERBB3, DUSP1, CIITA, MSMO1, SLC60A1, CLDN7, GUSB, RNF213, ACOT8, GMPR, PDK4, GDPD2, MAL2, MKRN2OS, ATP6V0D2, IFI44, SHISA5, METTL18, DDIT4, ACMSD, DGKD, IL6ST, MORC3, IFIH1, MBTD1, CLN3, IL22RA1, HTR2B, SLC25A38, SLC27A6, TYK2, IL31RA, FAM111B, USP54, CD53, SUSD1, SDSL, CDS1, BSN, STXBP3, FAM107A, RFX6, C1R, FXYD4, BLVRB, CREM, BST2, PARP10, BACE2, UBALD2, PML, KCNQ4, ETS2, ZNF696, PAX8, PLEKHG6, ATP12A, CUX2, UNC13B, TMC4, OXSR1, IFNE, GLRX, CCDC159, SLC35C1, PARP3, IFIT3, PPFIBP2, MSLN, NT5C3A, BDNF, SLC25A48, TMEM116, BICDL1, SLC30A2, ADORA2B, FUT4, COQ7, PISD, ATAD1, BHLHE41, TGFA, PRRG1, SLC24A4, TNFAIP8, PTPN22, TMEM106A, HNF1B, SAMD9, NGFR, CUX1, S100B, MYH14, TSTD1, DHRS3, KCNE4, SOAT1, F11R, SLC9A2, SLC13A4, SLC26A1, TCEA3, TOGARAM2, GBX2, FASN, MARVELD3, ARHGEF28, RAB25, MEI4, PIP5K1B, TPK1, SLC37A2, GCA, PPA1, GHSR, PLAC8, TMEM40, MROH5, ARHGAP17, CMTR2, KLF4, CERS6, ABHD2, ANKRD66, CHMP4C, SDK1, LEAP2, GANC, PSD4, CAMKMT, MRPL32, KIF12, HIGD1A, GRB7, SLC46A3, BTBD16, GPR31, CCDC82, DACT2, ABCC3, UGCG, S100G, MRS2, BCAT1, IRF9, PDCD1LG2, DUSP4, SPP1, GAREM1, SLC39A2, FRAT2, KDF1, BAIAP2, SYNE2, AQP8, MTARC2, BCL2L15, TEAD4, CCDC6, RGS1, CTSZ, SULF2, MVD, CDCP1, SLC16A11, CCKBR, KIAA1549L, FAM110A, TOR3A, HMOX2, LRRC1, TINAGL1, IL27, INTS9, ITGB6, TPRG1, CD9, APOBEC1, AGRN, NDRG4, FLRT3, SLC27A2, ERLN, CASZ1, FBXO40, UNC13C, PLN, STRADB, UBA7, IFI6, GAA, PTTG1IP, GGCT, BCAS3, CHEK2, UNC93A, ARPC1B, PKP2, IL1RN, JDP2, IP6K2, PYROXD2, ADRA2A, ABLIM3, CEP295NL, NPC1, HOOK1, SGPP2, CADM1, ZNF274, ELF3, MYH7B, HERC5, ABHD17C, UMAD1, PPM1L, LYSMD2, UTP18, PLEKHA4, TRIM26, OSMR, RORC, RNF128, SERINC2, GLIS3, NMNAT3, PHF11, TC2N, CITED2, CGN, MEGF9, SNAPC1, BST1, SSTR1, FAM13A, HERC6, PODN, SLC2A1, FAABTP, EPHA1, SUSD4, ACADS, TTF2, MAFK, ARHGEF38, MAMDC2, PIK3R3, CLDN1, ENPP4, TRPM3, RASGEF1A, SLC3A1, GRK7, PSEN1, RICTOR, IFI44L, BFAR, TCHH, SLFN11, TACSTD2, CRYAB, DOCK5, ITGA3, GPLD1, HSPA6, TENT5C, FOXO1, ZC3HAV1, TSPAN33, CRB3, SPRY2, OC90, TRAF1, GIPC2, NFE2L3, WSCD2, SLC36A2, CNTN4, NFIL3, EPHX1, TSGA10IP, DDO, SLCO2A1, MEP1A, TMEM158, MTF1, AMOTL2, HES4, TIMD4, RAB17, IL20RA, PRRG3, KIF1A, PSTPIP1, CDC40, CPT1A, DCDC2, ASL, WDR49, PALM3, BCL2A1, AGXT2, PLLP, RIGI, RFFL, ATXN3, ZBTB16, NEU1, CDH1, LY6H, FAM167A, ZBTB10, KIAA1217, SLC25A28, SLAMF7, RALGPS2, AQP7, FUNDC1, NR1D1, KCNIP3, AGTRAP, MYD88, LIN7A, ISG15, DNASE1L3, SLC5A11, MTUS1, SLC16A1, MET, CMTM4, PRSS8, CHST2, JUN, RNF34, SLC2A12, GCNT1, PLCXD2, TTLL1, NHSL1, FIBIN, EVA1C, BMX, UAP1, TAFA3, AQP9, CALCOCO2, SLFN12, CCN6, NUGGC, CSRNP1, TREX1, INSYN2A, IFIT2, TLR5, FBXO33, TRIM25, VWA7, SLC12A1, CNP, MEP1B, IRF1, RBMX2, B3GNT6, TMCC3, SLC38A2, RSAD2, SLC5A1, WARS1, NGEF, ATP13A4, MVP, IGSF5, SPATS2L, SOWAHB, HCRTR1, PEBP4, PLCH1, CDC50B, PRICKLE3, MB21D2, IRF3, HNF1A, PGK1, SP5, EPCAM, PGAM2, PFKFB4, CD274, PTDSS1, NPDC1, TSPAN1, PIK3C2G, DHX58, CACNG1, CLCA2, TJP2, FOLR1, DKK1, KIF13B, ATP10A, PROM2, RAB20, ZCCHC2, GABARAPL1, TMTC1, PCK2, TRIM56, OGFR, HOXA1, SEMA4B, NUPR1, PLEKHG7, ROBO3, SQOR, TSPAN13, EPB41, MST1R, ARID5B, TAP2, QPRT, SCARA5, WWC1, CCDC158, NABP1, STYK1, PCK1, ITPRID2, ZNF750, XRN2, SPATA9, TBC1D9, FGD4, RTP4, TENT5B, NUAK2, TTLL6, PTPRR, LMTK2, ASGR1, SLC45A3, PPIF, PAQR5, MAFF, SORL1, CTH, RHBDL2, RIPK3, CD207, PLAAT1, ACSM1, MOCS1, MAP2, HAO1, SLC44A4, FBXL22, IKBKE, DAXX, DBX2, SMTN, BDH1, SDC4, NEDD4L, ADAMTS3, VANGL1, FOXQ1, RUNDC1, TMEM125, DUSP14, LURAP1L, UCK2, EIF2AK2, TAF3, TRIM21, IL15RA, PLEKHA1, MGST3, PNMT, JADE2, PTPRJ, ZFYVE27, NECTIN2, LAMP3, CFAP221, ADRA2B, CRYL1, SLC28A1, THEM4, WNT7B, ZFP36, TMEM200C, ROGDI, MX1, PVR, FABP3, XPR1, TIMP2, ADAR, SC5D, NECTIN1, PLEKHA7, EFHD1, BMPER, HAVCR2, DYSF, AQP11, CLDN3, SYNRG, ZNFX1, SMURF1, TMEM45B, CEP89, OVOL2, COBL, SLC68A1, MYO1D, LIFR, TTR, PPL, PLIN2, AGXT, CDC42EP2, ENTREP1, SERPINA11, RSPO1, RHBG, CLYBL, PATJ, DHRS12, CASP7, LGALS4, DYRK3, RNF114, EPSTI1, KLF6, LRATD1, TLCD1, FAS, PUM3, SCIMP, NIBAN2, CA6, USP43, POLD3, TAGAP, FADS2, RHOBTB2, TDO2, CEBPD, RNF19B, CBLC, CTSV, MYCBP2, STAT1, IER5, ACP3, KRT14, MPZL3, UBE2L6, SBNO2, GLI4, MLKL, NDRG1, SERTAD1, ILDR2, TNK1, ANXA10, ABCB10, CDYL2, MAD2L2, MS4A8, SFMBT2, NLRC5, CLUH, MFHAS1, CMTM7, EMB, STOX2, CYSTM1, TMEM140
Column: 40104_2025_1318_MOESM2_ESM.xlsx-S30-Unnamed_3; 40104_2025_1318_MOESM2_ESM.xlsx-S33-Table_S33_Overlap_DEGs_of_DARs_DPs_and_enhancers_targeted

Genes (640): REXO2, FJX1, NUDT7, CILK1, PIK3R2, TTC7A, MMD, ADGB, TNFRSF18, GREB1, WDR86, CREG2, TCN1, VNN1, IL16, IHH, PAQR7, AGTR2, DBN1, SEMA3D, GNG4, CACNA2D1, MYH10, PROM1, CXXC5, B3GLCT, INPP4A, TULP1, COL16A1, STMN1, RIMS1, LHFPL2, BNC1, CDON, BMP2, LINGO1, NAV1, KIF26B, CDKL4, GLT1D1, PKDCC, PROCR, MUC4, PLOD2, RNF144A, ALDH18A1, PGR, RAB6B, COXFA4L2, SAMD5, GPC3, IGSF10, SPAG6, SLC2A13, KY, ARK2C, RHOBTB1, LRRC55, MAPK15, SLC14A1, EZH2, SDK2, PLD4, FAM171A1, MRC2, PLXNC1, AHDC1, FEZ1, DAPK1, NMT2, SETD7, PKNOX2, FANCL, ZNF804B, GPC1, EMILIN3, HACD4, PGBD5, FN1, SMARCA1, RARB, USP2, CHST11, DPYSL3, ASRGL1, HSPA12A, RNFT2, SNAP25, CD5L, MMP24, EPHB3, CDH4, DRC2, TGIF2, SCARA3, KLHL14, ALDH1A2, ZNF385D, CSF2RB, ISYNA1, OSBPL6, BMP7, CD79B, SERPINF1, EMILIN2, SH3KBP1, MTCL2, IL36R, PGM5, SOX7, IZUMO1, FSTL1, ASTN2, SCN4B, CX3CR1, NRXN2, FAM81B, AXIN2, PPP2R2C, HSPB8, SESN3, CRABP1, SNAI2, WNT2, SOBP, PALD1, TTL, PLA1A, COL15A1, ADCY8, MYRF, MTA3, MYCL, ROBO1, MSH2, CPNE4, CCDC136, TMEM26, CDH24, FRMD1, GRID2IP, IGSF1, ELAVL2, MPPED2, ANO4, MSI1, FITM2, FAM221B, GPC6, NTN1, TNFRSF13C, CAB39L, BNC2, ADAMTS9, SCN2B, MEX3B, EFS, MSX2, AMPH, NRXN3, NPR3, CCL28, CDH18, DPYSL4, IGFBP7, CRISPLD1, ARSI, BUB1B, SPTBN5, VANGL2, CHRM2, SDC2, CACNA1B, STMN2, PTGFRN, TMEM212, TMPRSS4, KAZN, PCSK5, NFAM1, IGDCC3, PXDN, RACGAP1, CCNJL, FBLN1, RCN1, ROR2, LIMCH1, COL5A3, RGS4, FMO2, TRAM1L1, SEMA3A, LUM, PAK3, SSC4D, DENND2A, SLC22A23, MAPK8IP1, PAPPA, IRF4, APCDD1, SFRP2, C1QTNF3, S1PR2, LRRTM1, EXT1, GDF6, ITGA11, TMEM132B, CERS4, MBTPS1, CASR, TRAM2, ARHGEF19, ISLR, MMP17, SAPCD2, DMXL2, C1QTNF2, DYDC2, DISP1, ENPEP, ALOX5, NKD1, ADGRB2, EOGT, PTPRS, PLXND1, KLK4, DEUP1, SPOCK1, LDB2, PLCD4, FGFR1, SPON1, CACNA1A, BCAS4, SLC7A6, PROX2, KCTD17, KCNC3, PARD6G, BCHE, ANGPTL2, JAKMIP2, ZBTB3, F3, TLCD5, ZNF467, LRRC38, JPH4, PRPS2, MDGA1, CHD5, IGF2R, CTSC, CDH6, LMNTD1, ESR1, EFHB, RGS10, FYN, FABP7, COL3A1, NYNRIN, MAP4K4, SLC26A3, UGGT2, PRRX1, NT5DC2, TGFB1, ABCA2, CACNA1G, ADA2, PLAG1, RAD18, PRSS16, MOXD1, NCAM1, GRIK4, MAST2, TYRO3, SLITRK4, CFH, GRK3, SLC29A4, PLD5, FREM3, KCNS2, DNM3, FBLN7, SRSF12, SORCS2, SLC35B4, RET, EFHC1, TRPV2, SACS, GPR34, ZFHX4, SLC25A15, GPX7, HS3ST3A1, KIAA2012, NDRG3, EDNRA, MMP12, SAXO2, PDE11A, MEX3A, SKP1, GFRA1, SPDEF, DACT1, TMEM52, IL17RD, SBK1, SRRM3, CBX6, GNAT1, CROCC2, TMEM213, KRT7, CBS, TMTC2, ADGRB1, CLEC2L, SMOC2, HOMER1, ANTXR1, FRRS1L, FGF21, LOX, TSHZ3, LYPD5, DDAH1, DLGAP1, PADI4, SEZ6L, SCUBE2, COPRS, AR, FSCN1, COL5A2, DAAM2, CA3, SYT11, CFAP157, APLN, CERKL, BPI, NRXN1, GPCPD1, NLN, SH3RF3, P3H4, CPE, RBBP8NL, NAT16, SLC4A4, SLC29A1, IQGAP2, DRC11, IFT56, SYT2, MKI67, CNTNAP4, GALNT1, C1QTNF1, TPBGL, FNDC4, GFAP, ULK2, PRKAR1B, EDN3, SCARF2, ZNF423, CTNS, TGFB2, TRABD2B, EGFL6, CAP2, ROR1, TRERF1, PROKR2, MEGF10, IGDCC4, KCNQ3, CRMP1, TCF7, CMC2, ADAMTS14, GHR, SYK, P2RY14, HEYL, EPHA4, RGS20, GRIK1, FAM110B, TCAIM, DPY19L1, NECTIN3, IL7R, NTM, RAPGEFL1, ABCG1, GALNT17, GPR18, ZNF157, TFAP2C, APOBEC4, PBX3, RASSF9, TNC, ANKRD24, TMEM252, ADAM22, FAIM2, CPNE5, ADGRA2, STX1A, SNCAIP, TMEM176B, PRTFDC1, DIAPH2, TMEM37, METTL9, TTC22, OXTR, SLC2A10, KCTD1, COL21A1, CELF2, SSTR2, CFAP91, SEC14L3, NALF1, NFE2L2, CHST15, STUM, FGD6, PEG10, COL4A6, CPT1C, NEK2, FAM161A, MOBP, SLC28A3, TUB, SCG5, RASGRP2, IL33, RBP1, CCNB1, ATG10, CLMP, SSUH2, PTGER4, DRP2, ADGRV1, DST, FAT2, ADD2, WHRN, NCS1, ADAMTS7, B4GALT1, NME9, DAGLA, CCDC80, SLCO4C1, RIPOR3, ST3GAL3, DTNA, NKAIN1, ARHGAP33, PIRT, PIK3R1, ADA, NSMF, HOMER3, RASSF8, RNF175, PECAM1, NPR2, RWDD2A, SEMA3F, PREX2, ECE2, CD109, GPR143, GAS7, CRIP3, ADAMTS20, SDC1, SH3GL3, ZC4H2, IGF1, ST8SIA4, KBTBD11, CSRP2, CHST14, MAGEE2, TBC1D32, SLC40A1, SLITRK3, DNAH1, COL1A1, BRINP3, ATP10D, ZNF185, COL24A1, LEPR, CCDC60, APLNR, COL26A1, RTN2, GXYLT2, PRR5L, SMPX, FLNC, IL2RA, PYGO1, SLC47A1, SKP2, FSD1, STK33, NEURL1B, SRPX, FREM1, GADD45G, LFNG, RCOR2, HTRA1, DCHS1, CORO2B, CDK1, COL6A2, IGSF9, SLC27A4, THBS2, PI16, EPHB1, LTBP1, NDE1, PRR15, OLFM1, DZIP1, CDK2AP1, CIDEA, PLCD1, SGCE, MMP1, PLA2R1, TRIL, SUFU, FAM227A, NRARP, COL23A1, PP2D1, TGFBI, PDP1, LPGAT1, KIF21B, CERK, IGSF21, ZNF618, GLT8D2, MAP1B, ITGA8, VCAN, NRG2, CRIPTO, LRRC17, CIBAR2, SIGLEC15, TTYH3, TMEM98, NPTXR, EPDR1, ST3GAL2, PLEKHH2, PROS1, ATRNL1, LOXL1, EMID1, LCORL, KCP, EFNB2, ABI2, ISLR2, GPRIN3, ZC3H12D, FBN2, COL11A1, TNR, C2CD2, PMEPA1, PTPDC1, FAM177B, CMTM3, LAMB1, AHCYL2, HECTD2, SAMD14, STAC, SLC44A5, ANXA2, CELF4, THBS1, GPNMB, PIEZO2, COL12A1, TRPA1, NRP1, NLRP1, ZDHHC2, IL33R, PTPRZ1, TMEM132C, B3GALT1, KHDRBS3, ANO10, CCN4, ST6GALNAC3, VILL, HRC, ZNF362, DNAH9, MPDZ, NOL4L, RGS22, LDLRAD3, DGKE, NLGN2, SLC66A1, AGTR1, CHN2
Column: 40104_2025_1318_MOESM2_ESM.xlsx-S30-Unnamed_4; 40104_2025_1318_MOESM2_ESM.xlsx-S33-Unnamed_6

Genes (385): GCNT1, CEBPD, CHEK2, AGTRAP, CNP, DGKD, ATP6V0D2, EPSTI1, GINS3, AGR2, FOXO1, CLIC5, SACK1G, ATXN3, CXCL10, FZD5, DYSF, DHRS12, FLRT3, EZR, DEGS1, ASL, GUSB, GLRX, CDH16, C1R, CACNG1, CITED2, AGRN, CCDC6, HDHD3, ARMCX4, EHD4, FRAT2, ARMC12, EMB, ANKRD66, DUSP14, FAM111B, FADS2, ATP6V0A2, ECI2, HAO1, CADM1, CTH, FOXS1, ATP10A, CRY1, EPHA1, ATL3, AQP11, GADD45B, FAM174B, FGF10, ELF4, CLDN4, CCKBR, CEP295NL, FOXP4, ACVR1B, EHHADH, CMTM4, EVA1C, FAM110A, GANC, HCRTR1, CEP89, GLUL, CNTN4, BFAR, CSRNP1, CCDC149, BATF2, ERAP1, GPLD1, DAXX, LRATD1, AASS, HIGD1A, ACSM1, FOS, CLEC4F, FASN, AGXT, CNKSR1, ARHGAP17, CRB3, AQP7, ERBB3, TAFA3, ASGR1, DMD, FAM107A, CLDN7, GTF2E1, GPR31, CLIC1, AQP9, BCAS3, GPT2, BTBD16, CD274, EXOC3L4, BDH1, GDA, CTDSPL, GIPC2, BCL2L15, ACMSD, BEGAIN, EPHX1, CLDN3, EPB41, HMOX2, APOBEC1, DUSP2, BICDL2, ABCB10, BTC, CCDC159, C2, CIITA, ACER1, CHST2, FBXO40, CXCR1, TOGARAM2, FBXL22, BAIAP2, EFNA1, HKDC1, FAM221A, HMGCR, DHX58, HIP1R, FUNDC1, DOCK5, HEXB, ABHD17C, CMPK2, DHCR7, CUX2, DACT2, ALDH4A1, GRB7, CUX1, FGD4, ATP2C2, CAMKMT, FOLR1, C5AR2, FAM81A, GBX2, HES4, FUT4, FLNB, FAM234B, ERBB2, ABHD1, FAM13A, DUSP4, BMPR1B, CCL26, DDX52, NIBAN2, CHGA, BMP6, ABCA3, ACOT8, GGCT, ABLIM3, AKAP7, HAVCR2, HERC5, CAPG, CLYBL, GHSR, CA4, BHLHE41, CST6, GLIS3, CCDC82, CLDN2, CEBPB, ASGR2, GDPGP1, CASP7, ANK3, COL28A1, CERS6, ACP5, DNASE1L3, ENPP1, GPR150, ADORA2B, FBXO33, ARID5B, CCDC125, TENT5C, EREG, HECW1, CRYL1, GLI4, ETS2, BLVRB, FOSL2, EPCAM, CFAP221, AGXT2, BSN, GCHFR, HIF1A, CMTM7, RIGI, CCDC158, CD53, ALAS1, NIBAN1, CRIM1, ATP9A, FUCA2, DIRAS3, CASP8, CROT, GLRX5, FKBP5, ALS2CL, GALNT6, ATP2B2, C5, DHCR24, SACK1A, ABHD2, ENTREP1, CGN, CDH1, BST1, B3GNT6, DENND2D, GMPR, DHRS3, CXCR2, EID2, FAM178B, CLN3, HAL, ARID5A, DDO, LRATD2, AK5, ACP3, FOXA2, ARL4D, FOXP2, EIF4EBP1, FAM167A, FADS6, CD22, ATP13A4, COQ7, CYSTM1, TENT5B, GAA, ATP12A, CREM, BMX, FRY, GPATCH11, CDC40, CLDN1, EFHD1, CTSZ, GM2A, CLCA2, BICDL1, FHIP1A, CDSN, CASZ1, CD7, DYRK3, GCLC, CCR7, ALPK2, GJB2, FIBIN, FGR, GCM1, ACADS, ELF3, GGT1, CPT1A, ACSS1, DBX2, BST2, DCSTAMP, AMACR, ATAD1, EIF2AK2, F11R, ABCC3, GRHL2, AHSG, CCND3, ANXA10, CCNB3, COBL, CDHR5, CWF19L2, GINS2, FXYD4, ARHGEF28, FRMD4A, BNIP3, CDC42EP2, GABARAPL1, CBLC, INSYN2A, CDYL2, CDCP1, HERC6, CLIP4, CIB1, GATM, GALNT12, GRN, GPRIN1, FABP3, GALNT15, DRAM1, ADRA2B, ALOX12, DUSP1, AMOTL2, ELF1, CSDC2, CXADR, CDS1, EPAS1, CD207, EFNA3, ARHGEF38, ABCC5, HAND1, BMPER, BACE2, ANGPTL4, BCAT1, ANGPTL8, FAM76A, ADAR, ENPP4, GDPD2, BDNF, CFLAR, GRK7, CD9, FMN1, CACNG4, ANOS1, DDIT4, FAS, CMTR2, BCL2A1, ATP8B4, AIFM1, FOXQ1, CHMP4C, CLUH, ADAMTS3, AQP8, ARHGEF5, DKK1, CA6, ADRA2A, CRYAB, GCA, ARHGEF16, CTSV, CALCOCO2, ARPC1B, B3GALNT1, GAREM1, DCDC2, CASP3, FGF9
Column: 40104_2025_1318_MOESM2_ESM.xlsx-S30-Unnamed_6

Genes (258): C1QTNF3, ARL4D, POP1, SMOC2, DENND2A, GHSR, PGM5, HR, UBA7, IRS2, SERTAD1, DHRS3, TDRD7, DST, RNF19B, CHST11, HRH1, CXXC5, THBS2, PML, NFIL3, CLEC2L, LDB2, DBN1, FGFR1, ELF4, SAXO2, GAS7, SLC3A1, PPL, IFIT5, FAM178B, SFRP1, TMTC1, FHIP1A, CDKN2AIP, PCSK5, DRC11, RNF39, FUNDC1, NT5DC2, SORCS2, MEIS3, RSAD2, SMARCD3, CCN4, IL6ST, LAYN, PDK4, ANGPTL4, ZNF385D, ROR1, SUSD6, PSMF1, CMTR1, ISG20, TENT5B, SQOR, NAMPT, TXNIP, CELF2, EVA1C, GABRB1, COL26A1, LPGAT1, RIGI, UMAD1, SLC25A28, CROCC2, INSIG1, TAGAP, RGS2, TRABD2B, TMEM252, OLFM2, ZBTB16, GADD45B, FOSL2, EMILIN2, ADAMTS3, IL18BP, COL1A2, KIF1B, NAV1, NDRG4, PSMA2, PRDM8, PARP9, BHLHE41, ARHGEF17, DHX58, FCN1, COL3A1, LRRC30, TRIM21, KCNE4, DNM1, TRIM56, GXYLT2, FGF10, DKK1, ADRA2A, HIP1R, CTNS, RASD1, TRANK1, EIF2AK2, IFIH1, UST, MKI67, ADA2, KLF4, IFI6, DISP1, MX1, SHROOM3, ARMC12, IFI44L, CTDSPL, TNFSF15, REV3L, SCARA5, RBKS, KHNYN, HERC6, TRERF1, AXIN2, IRF1, CTSV, TRIOBP, LOXL1, EPSTI1, PNMT, CMTR2, ZNFX1, GINS3, CD276, NHS, UGCG, IFIT2, MCL1, WNT7B, ROR2, STOML1, BNC2, SHISA5, TRAF1, LY6E, LRRC17, RASD2, WFDC1, CAPG, KLF9, UAP1, TRAM2, LNPEP, ISG15, PKNOX2, IRF9, GHR, SPON1, CCDC80, NTS, LSP1, SFMBT2, PAPPA, COL5A2, IGF1, TPRG1, SDK1, ASRGL1, PNPT1, GALNT15, KRT80, AHDC1, IL6R, EPHB3, TNFSF10, STRADB, MNMIP1, TSHZ3, ANGPTL2, TMBIM1, PGK1, NCKAP5L, ISLR, MOB3B, TRIP10, PPA1, SLC15A3, SPARC, NYNRIN, STAT1, LAG3, DACT2, COL5A3, TTF2, FOXS1, CUX1, PGD, ARHGEF6, CEBPD, RTN1, GPRIN3, SESN3, SMTN, RGS1, ANO4, MEDAG, ANXA2, FKBP5, JADE2, C1R, COL16A1, SFXN1, UBE2L6, TGM2, CD274, CFLAR, TRIM25, SLCO4C1, FGR, TGFB2, CYSTM1, CRIM1, PIK3R1, RTP4, HERC5, ATAD1, ZNF608, JDP2, GADD45G, RNF152, CEP295NL, SDC4, ZNF423, KLF6, DRAM1, RNF114, HS3ST1, OGFR, FOS, CACNA1G, XRN2, TRIB3, PPIF, MAFB, MAFF, CDC42EP2, RNF213, SLC2A1, OLFM1, FBXO33, EFHD1, TNFAIP2, CORO2B, PGR, IFIT3
Column: 40104_2025_1318_MOESM2_ESM.xlsx-S30-Unnamed_7

Paper: PMC12784515 (part 6 of 7)
